Gene lists read by software from the paper's tables and supplementary files (Rummagene). Names were converted to human gene symbols, whatever the organism studied; row order is not kept.

Genes (5): CCL2, HDAC2, HDAC4, HDAC3, IFNL1
Column: 41467_2025_56392_MOESM4_ESM.xlsx-Fig_7B-Unnamed_5

Genes (6): HDAC2, HDAC5, HDAC6, CXCL11, HDAC4, HDAC3
Column: 41467_2025_56392_MOESM4_ESM.xlsx-Fig_7C-Fig_7C; 41467_2025_56392_MOESM4_ESM.xlsx-Fig_9C-Unnamed_6

Genes (7): IFNL1, HDAC3, HDAC4, HDAC5, HDAC2, CXCL9, HDAC6
Column: 41467_2025_56392_MOESM4_ESM.xlsx-Fig_7C-Unnamed_5; 41467_2025_56392_MOESM4_ESM.xlsx-Fig_9C-Unnamed_12

Genes (7): HDAC4, HDAC3, HDAC6, CCL2, HDAC2, IL18, HDAC5
Column: 41467_2025_56392_MOESM4_ESM.xlsx-Fig_7C-Unnamed_10

Genes (5): HDAC2, HDAC6, HDAC4, HDAC3, HDAC5
Column: 41467_2025_56392_MOESM4_ESM.xlsx-Fig_7C-Unnamed_15; 41467_2025_56392_MOESM4_ESM.xlsx-Fig_9D-Unnamed_6; 41467_2025_56392_MOESM4_ESM.xlsx-Fig_9D-Unnamed_12; 41467_2025_56392_MOESM4_ESM.xlsx-Fig_10A-Unnamed_2; 41467_2025_56392_MOESM4_ESM.xlsx-Fig_10A-Unnamed_12; and 14 more

Genes (6): HDAC4, HDAC6, HDAC5, HDAC3, HDAC2, IL18
Column: 41467_2025_56392_MOESM4_ESM.xlsx-Fig_9C-Fig_9C

Genes (6): HDAC5, IL10, HDAC3, HDAC6, HDAC4, HDAC2
Column: 41467_2025_56392_MOESM4_ESM.xlsx-Fig_9D-Fig_9D; 41467_2025_56392_MOESM4_ESM.xlsx-Fig_10D-Unnamed_10; 41467_2025_56392_MOESM4_ESM.xlsx-Suppl_Fig_13D-Unnamed_5

Genes (5): LAG3, HAVCR2, ICOS, TNFRSF18, TNFRSF4
Column: 41467_2025_56392_MOESM4_ESM.xlsx-Fig_10A-Unnamed_1

Genes (7): IL10, HDAC3, IL22, HDAC5, HDAC2, HDAC6, HDAC4
Column: 41467_2025_56392_MOESM4_ESM.xlsx-Fig_10D-Unnamed_1; 41467_2025_56392_MOESM4_ESM.xlsx-Suppl_Fig_19E-Unnamed_1

Genes (6): HDAC4, HDAC6, HDAC8, HDAC3, HDAC2, HDAC5
Column: 41467_2025_56392_MOESM4_ESM.xlsx-Suppl_Fig_15C-Unnamed_1

Genes (6): IL13, HDAC4, HDAC5, HDAC6, HDAC3, HDAC2
Column: 41467_2025_56392_MOESM4_ESM.xlsx-Suppl_Fig_19D-Unnamed_1

Genes (6): LAG3, TNFRSF18, TNFRSF4, ICOS, HAVCR2, TIGIT
Column: 41467_2025_56392_MOESM4_ESM.xlsx-Suppl_Fig_20A-Unnamed_1

Genes (10): IL22, HDAC5, HDAC2, IL10, HDAC6, HDAC3, HDAC4, IL13, IL5, IL9
Column: 41467_2025_56392_MOESM4_ESM.xlsx-Suppl_Fig_20D-Unnamed_1

Genes (9): HDAC6, HDAC3, HDAC5, IL22, HDAC4, IL13, IL9, HDAC2, IL5
Column: 41467_2025_56392_MOESM4_ESM.xlsx-Suppl_Fig_20E-Unnamed_1

Paper: PMC11772620
